Paper: PMC5192074
Gene lists read by software from the paper's tables and supplementary files (Rummagene). Names were converted to human gene symbols, whatever the organism studied; row order is not kept.

Column: emm2016129x8.xlsx-Metabolic_pathyway_DEGs-_up-Gene_Symbol
Caption: Click here for additional data file
Genes (91): ACADVL ACER2 ADA ADSS1 AHCYL2 AK1 AKR1B1 ALDH1A3 ALDH2 ALDH3A1 ALDH3B1 ALDH7A1 ALOX5 ALPL AMPD3 AOX1 ASAH1 ASS1 ATP6V0C ATP6V0D1 B3GAT3 CDA CERS5 CHPF CMBL CRYL1 CSAD CYP2S1 CYP3A5 CYP3A7 CYP4F3 DGAT2 DGKA DHRS3 ENO2 GAA GALE GALNT5 GAMT GCH1 GCNT3 GGT1 GSS HGSNAT HMGCL HSD17B3 IDUA INPP1 ITPKA ITPKC LPIN3 NADSYN1 NDUFA13 NDUFV3 NME1 NME1-NME2 NMNAT2 NMRK1 NTPCR P4HA2 PANK1 PFKL PGAM2 PGAP1 PI4K2A PI4KB PLA2G4B PLA2G4C PLA2G6 PLAAT3 PLCD3 PLD3 PNPLA2 PNPO POLR3GL PRODH PTGES PTGS2 RRM2B SAT1 SAT2 SDSL SGSH SMPD1 TCIRG1 TM7SF2 TST UGT1A1 UGT2B11 UGT2B28 XDH

Column: emm2016129x8.xlsx-Metabolic_pathway_DGEs-down-Gene_Symbol
Caption: Click here for additional data file
Genes (68): ACADM AGMAT ALG10 ASNS B4GALNT1 B4GALT4 BAAT BCAT1 CBR3 CBS CHPT1 COQ2 CPS1 CTH CYCS DCK DDC DEGS2 DHFR DNMT1 DNMT3B DPYD DTYMK DUT EBP ENPP1 FH GALNT13 GALNT14 GLCE GMDS GMPS HGD HMGCS1 HPD IMPA2 MTHFD2 NADK2 PAICS PCK2 PFAS PHGDH PIGA PLCE1 POLA1 POLA2 POLD1 POLD3 POLE POLE2 POLE3 POLR3G PPT1 PRIM1 PRIM2 PRODH2 PRPS1 PRPS2 PYCR1 RPIA RRM1 RRM2 SEPHS1 SHMT1 SMS ST6GAL2 TK1 UPP1

Column: emm2016129x7.xlsx-Metabolic_pathways-Gene
Caption: Click here for additional data file
Genes (232): ACAD9 ACAT1 ACAT2 ACLY ACO1 ACO2 ACSS1 ACSS2 ALDOA ALDOB ALDOC AMACR ATP5F1A ATP5F1B ATP5F1C ATP5F1D ATP5F1E ATP5MC1 ATP5MC2 ATP5MC3 ATP5ME ATP5MF ATP5MG ATP5MGL ATP5PB ATP5PD ATP5PF ATP5PO ATP6AP1 ATP6AP2 ATP6V0C ATPAF1 ATPAF2 COA6 COX11 COX14 COX15 COX16 COX17 COX18 COX19 COX4I1 COX4I2 COX5A COX5B COX6A1 COX6A2 COX6B1 COX6B2 COX6C COX7A1 COX7A2 COX7A2L COX7B COX7B2 COX7C COX8A COX8C COXFA4 COXFA4L2 CS CYBA CYBB CYC1 CYCS CYP51A1 DHCR24 DHCR7 DLAT DLD DLST DMAC2 DMAC2L EBP ECSIT ENO1 ENO2 ENO3 ETFRF1 FBP1 FBP2 FDFT1 FDPS FH FOXRED1 G6PC1 G6PC2 G6PC3 G6PD GAPDH GAPDHS GCK GPAM GPI HK1 HK2 HK3 HMGCR HMGCS1 HMGCS2 HOGA1 HSD17B7 IDH1 IDH2 IDH3A IDH3B IDH3G IDI1 IDI2 IVD LACTB LBR LDHA LDHAL6B LDHB LDHC MCCC2 MDH1 MDH1B MDH2 MT-ATP6 MT-ATP8 MT-CO1 MT-CO2 MT-CO3 MT-CYB MT-ND1 MT-ND2 MT-ND3 MT-ND4 MT-ND4L MT-ND5 MT-ND6 MVD MVK NDUFA1 NDUFA10 NDUFA11 NDUFA12 NDUFA13 NDUFA2 NDUFA3 NDUFA5 NDUFA6 NDUFA7 NDUFA8 NDUFA9 NDUFAB1 NDUFAF1 NDUFAF2 NDUFAF3 NDUFAF4 NDUFAF6 NDUFAF7 NDUFB1 NDUFB10 NDUFB11 NDUFB2 NDUFB3 NDUFB4 NDUFB5 NDUFB6 NDUFB7 NDUFB8 NDUFB9 NDUFC1 NDUFC2 NDUFC2-KCTD14 NDUFS1 NDUFS2 NDUFS3 NDUFS4 NDUFS5 NDUFS6 NDUFS7 NDUFS8 NDUFV1 NDUFV2 NDUFV3 NSDHL NUBPL OGDH OGDHL OXCT1 OXCT2 PC PCK1 PCK2 PDHA1 PDHA2 PDHB PDHX PFKL PFKM PFKP PGAM1 PGAM2 PGD PGK1 PGK2 PHYH PKLR PMVK PON1 PON2 PON3 RPE RPEL1 RPIA SC5D SDHA SDHAF1 SDHAF2 SDHB SDHC SDHD SQLE SUCLA2 SUCLG1 SUCLG2 TALDO1 TKT TKTL1 TKTL2 TM7SF2 TPI1 UQCRB UQCRC1 UQCRC2 UQCRFS1 UQCRH UQCRQ

Column: emm2016129x7.xlsx-decision-Gene
Caption: Click here for additional data file
Genes (187): ACAT1 ACAT2 ACLY ACO1 ACO2 ALDOA ALDOB ALDOC AMACR ATP5F1A ATP5F1B ATP5F1C ATP5F1D ATP5F1E ATP5MC1 ATP5MC2 ATP5MC3 ATP5ME ATP5MF ATP5MG ATP5PB ATP5PD ATP5PF ATP5PO ATP6AP1 ATP6AP2 ATP6V0C ATPAF2 COX11 COX15 COX16 COX17 COX4I1 COX5A COX5B COX6A1 COX6A2 COX6B1 COX6C COX7A1 COX7A2 COX7A2L COX7B COX7C COX8A COXFA4 COXFA4L2 CS CYBA CYBB CYP51A1 DHCR24 DHCR7 DLAT DLD DLST DMAC2 DMAC2L EBP ECSIT ENO1 ENO2 ENO3 FBP1 FBP2 FDFT1 FDPS FH G6PC1 G6PC2 G6PC3 G6PD GAPDH GAPDHS GCK GPI HK1 HK2 HK3 HMGCR HMGCS1 HMGCS2 HSD17B7 IDH1 IDH2 IDH3A IDH3B IDH3G IDI1 IDI2 IVD LBR LDHA LDHAL6B LDHB LDHC MCCC2 MDH1 MDH2 MT-ND1 MVD MVK NDUFA1 NDUFA10 NDUFA13 NDUFA2 NDUFA3 NDUFA5 NDUFA6 NDUFA7 NDUFA8 NDUFA9 NDUFAB1 NDUFAF1 NDUFAF3 NDUFAF4 NDUFAF7 NDUFB1 NDUFB11 NDUFB2 NDUFB3 NDUFB4 NDUFB5 NDUFB6 NDUFB7 NDUFB8 NDUFC1 NDUFC2 NDUFS1 NDUFS2 NDUFS3 NDUFS4 NDUFS5 NDUFS6 NDUFS7 NDUFS8 NDUFV1 NDUFV2 NSDHL NUBPL OGDH OGDHL OXCT1 OXCT2 PC PCK2 PDHA1 PDHA2 PDHB PDHX PFKL PFKM PFKP PGAM2 PGD PGK1 PGK2 PHYH PKLR PMVK PON1 PON2 PON3 RPE RPEL1 RPIA SC5D SDHA SDHAF1 SDHB SDHC SDHD SQLE SUCLA2 SUCLG1 SUCLG2 TALDO1 TKT TKTL1 TM7SF2 TPI1 UQCRB UQCRC1 UQCRC2 UQCRFS1 UQCRH UQCRQ
